Paper: PMC7061739
Gene lists read by software from the paper's tables and supplementary files (Rummagene). Names were converted to human gene symbols, whatever the organism studied; row order is not kept.

Column: oncotarget-11-875-s002.xlsx-Supplementary_Table_2-Unnamed_2
Genes (292): A1BG, AAK1, ABCA7, ABCB6, ABTB1, ACSS1, ADAM8, ADAMTSL4, ADD1, ADGRB1, ADGRG5, AFF1, AGPAT4, ALOX5, ANKRD33B, APOL2, ARHGAP17, ARHGAP27, ARID3A, ARID3B, ARPC4-TTLL3, ARSA, ATF7-NPFF, B3GNT9, BAIAP3, BCL9L, BEST1, BHLHE41, BTN3A1, BTN3A3, BTNL2, C16orf54, C1orf162, C2CD2, CABP4, CALCOCO1, CAPG, CAPS, CASP10, CBX7, CCDC159, CCDC88B, CCNP, CCR1, CCR6, CD1C, CD244, CD69, CEACAM21, CELF2, CHAD, CHIT1, CHKB, CHST11, CHST2, CIITA, CLCF1, CLDN23, CLEC17A, CLMB, COL24A1, COLQ, CPT1B, CRTC3, CTC1, CTNND1, CTSA, CYP1A1, CYP1A2, CYP2A6, CYSLTR1, DAPK2, DCST2, DGKQ, DHRS9, DISP1, DNMT3A, DOK7, DOP1B, DPEP2, DRC3, DTX3L, DUSP5, EFCAB12, EFR3A, EOGT, EPHB6, EPHX1, FAM177B, FAM229A, FBXL8, FCRL1, FCRL2, FCRL4, FCRL5, FES, FGD2, FMNL3, FNDC5, GABRR2, GAK, GAS7, GPR146, GPR152, GPR183, GPR35, GPR55, GPR68, GRK5, GSDMD, GSDME, H2AC6, H2BC12, H2BC5, HCAR1, HIP1R, HLA-C, HRK, HSF4, IDUA, IFI35, IFIT2, IFIT3, IL10RA, IL18BP, INPP4A, IQCN, IRF7, ITGAM, ITGAX, JAKMIP1, JMJD7-PLA2G4B, KCTD11, KLF2, KLHL35, LAIR1, LASP1NB, LFNG, LGALS8, LIMD1, LRRC4, LST1, LYST, MAML2, MASP2, MAST3, MGAT4A, MLKL, MPEG1, MS4A14, MX2, MYOM1, NHLH1, NKPD1, NLGN3, NLRC5, NLRP1, NOL3, NOTCH2, NPIPB4, NUAK2, NUTM2A, NUTM2D, OAS1, OPN3, OVOL3, P2RY14, PAOX, PARP10, PARP15, PARP9, PARVG, PATL2, PCDH12, PCDHGA2, PCSK7, PDE1B, PDE4B, PDLIM1, PEBP4, PHACTR1, PIK3C2B, PIK3R5, PLA2G4B, PLCB2, PLCXD2, PLEKHG7, PLEKHO1, PLIN4, PLPPR2, PMEPA1, PML, PNPLA7, POPDC2, PRAM1, PREX1, PRKCB, PROX2, PSD3, PSTPIP1, PTPN6, PTPRB, PTPRO, RAB37, RABL2A, RAPGEF1, RASGRP2, RASSF6, RDH5, REC8, RENBP, RHBDF2, RNASE6, RNF112, RNF213, RNF224, RPS6KA2, S1PR1, S1PR4, SAMD9L, SCARF2, SCIMP, SEC31B, SELL, SEMA4D, SEMA7A, SH3BP2, SIDT1, SLC12A6, SLC14A1, SLC15A2, SLC23A3, SLC25A30, SLC26A1, SLC2A3, SLC34A3, SLC38A12, SLC51A, SMO, SNTB1, SP110, SP140, SPATC1, SPDYE5, SSPN, ST3GAL1, TACC1, TAGLN, TBXAS1, TCAP, TCIRG1, TEAD2, TECPR1, TET2, TFAP2E, TGM2, THEMIS2, TLE1, TLR7, TMCC3, TMEM163, TMEM175, TMEM273, TMOD2, TNFRSF13B, TNFRSF14, TNFSF10, TNFSF4, TNR, TNRC6C, TRAFD1, TRPV1, TTC21A, TTLL3, TTYH1, TUBA3D, U2AF1L4, UCP3, ULK1, UNC13D, UNC5CL, UPB1, UTRN, VMAC, VPS37B, VSIR, VWA7, WDR97, ZBP1, ZDHHC8, ZNF862, ZSWIM8

Column: oncotarget-11-875-s002.xlsx-Supplementary_Table_2-Unnamed_3
Genes (173): ACKR4, ADAM22, ADAMTSL3, AIG1, ALKBH2, ANK3, ANKRD18A, ANLN, ARG2, ARHGEF28, ASB13, ASIC1, ASPM, ATAD2, AUNIP, BCAT1, BRIP1, BTG3, CAMKV, CCDC144A, CCDC15, CCNA2, CCNE2, CDC25C, CDC6, CDC7, CDCA2, CDCA7, CDK1, CDKN3, CDT1, CENPE, CENPF, CENPH, CENPK, CENPU, CEP55, CHEK1, CHRNA6, CLIP4, CLSPN, CMTM4, CMTM8, COL23A1, CREG1, CSE1L, CTNNAL1, DDIAS, DEPDC1B, DEPTOR, DIAPH3, DLGAP5, DMC1, DNAH8, DSCC1, DTL, E2F7, E2F8, ENHO, ERCC6L, EXO1, FAM111B, FAM241A, FANCB, FBXO5, FGF14, FKBP7, GCHFR, GGH, GINS1, GINS2, GMNN, HACE1, HELLS, HEMGN, HEY1, HJURP, HMGB3, HMGN5, HMMR, HPRT1, HSD17B6, HSPB1, KCNJ11, KIF11, KIF15, KIF18A, LARP1B, LHFPL6, LRFN4, LRRCC1, MACIR, MAD2L1, MAG, MCM10, MCM4, MCM6, MEIS1, MEX3B, MKI67, MND1, MNS1, MRPL12, MTFR2, MUC19, MYB, MYBL1, NANOS1, NCAPG, NCR3LG1, NDC1, NDC80, NEDD4, NEK2, NFIB, NLN, NLRP11, NLRP4, NME1-NME2, NRARP, NRGN, NUF2, OTULINL, PACSIN3, PBK, PCNA, PEG10, PI4K2B, PLK4, PLS1, POLE2, POLR3G, PRDM5, RAD51, RCOR2, RFC3, RFESD, RGCC, RPL39L, RPP40, RRM2, RTKN2, RUMY2, RUMY4, SATB2, SEMA4A, SGO2, SH2D5, SLC30A3, SLC39A8, SMC2, SPC24, SPC25, SPR, STOM, SUGCT, TBC1D4, TERT, TIAM1, TIPIN, TLCD3B, TLL1, TMEM237, TOP2A, TRIP13, TTK, TUBB2A, VDR, WNK2, WNT10B, WWC1, XYLB, ZNF367
